Paper: PMC10789646
Gene lists read by software from the paper's tables and supplementary files (Rummagene). Names were converted to human gene symbols, whatever the organism studied; row order is not kept.

Column: mmc1.xlsx-Unique_to_UV-Unnamed_19
Genes (15): UBXN1 ATP6V1F MRPL58 RCOR1 HAT1 TRAFD1 MRPS31 ACSS1 TOR1AIP2 LYAR AKAP1 MRPS11 PPM1G EDC3 NUDC

Column: mmc1.xlsx-Fold_Enrichment_log_transform-Unnamed_6
Genes (26): NAF1 MYL6 SNRPA1 TSN EPS15L1 EIF2S2 G6PD RPL31 TUBB4B ILF3 PRRC2C RBM26 CIAO2B TACC3 TXLNA ELOB TSLIG3B DUT PAFAH1B2 SKP1 KRT9 EIF3F MAP4 KARS1 RPS24 EIF3G
